Gene lists read by software from the paper's tables and supplementary files (Rummagene). Names were converted to human gene symbols, whatever the organism studied; row order is not kept.

Genes (6): WWC2 ACADS UBASH3A ELOVL6 DFFB ANXA1
Column: 10522_2022_Article_9969.nxml--Human_gene
Caption: of gene knockdowns showed an increase in pathogen resistance of moderately aged nematodes (Table **2**)  Summary of health-related effects of RNAi-treatments in C. elegansday 7ACADSELOVL6WWC2ANXA1CDKN2AIP

Genes (5): ANXA1 CDKN2AIP ELOVL6 WWC2 ACADS
Column: 10522_2022_Article_9969.nxml--Human_homologues_gene

Paper: PMC9388463
